Paper: PMC13659245
Source: Rummagene, which extracts columns of genes from supplementary tables. Genes are given as human symbols even where the study used another organism, and not in the table's order.

Column: PD-46-1703-s001.docx-0-Gene
Genes (59): SGPL1 DOK7 FLVCR2 ENPP1 ETFB NIPBL SLC17A5 GBA1 PKLR EPHB4 FOXC2 CANT1 RAF1 KIDINS220 COG6 MGAT2 NEU1 SMPD1 FAM111A AMER1 FLT4 TUBGCP6 GBE1 LIPA SLC35D1 GALNS CHST14 ATP1A2 GUSB GLDN DHCR7 HYLS1 ACE NPC1 GRIP1 SEC23B ARSL SUMF1 PIEZO1 FBXL4 CTSA ETFDH ASAH1 PMM2 FIG4 CDAN1 ETFA FLNB DHCR24 FOXP3 WDFY3 PHGDH CHRNG INVS MVK FKTN GNPTAB FAM20C TRIP11
